Paper: PMC4213680
Source: Rummagene, which extracts columns of genes from supplementary tables. Genes are given as human symbols even where the study used another organism, and not in the table's order.

Column: ajas-27-12-1695.pdf-2-Gene_name
Genes (7): BAX, BCL2, BMP15, BMP4, CYP17A1, CYP19A1, PCNA

Column: ajas-27-12-1695.nxml--Gene_name
Caption: receptor (FSHR), luteinizing hormone receptor (LHR), estrogen receptor α (ERα) and ERβ. All primers (**Table 2**)  Nucleotide sequences of specific primers18S rRNABAXBcl-2BMP15BMP4PCNA3βHSD117βHSD2CYP19A1CYP17A1CYP11A1StARFSHRLHRERαERβ
Genes (9): BAX, BCL2, BMP15, BMP4, CYP11A1, CYP17A1, CYP19A1, FSHR, PCNA
